Gene lists read by software from the paper's tables and supplementary files (Rummagene). Names were converted to human gene symbols, whatever the organism studied; row order is not kept.

Genes (5): BMP6 GLS IDH1 IDH2 PKM
Column: cells-14-01788.nxml-Table_1-Target

Paper: PMC12651597
